Source: Rummagene, which extracts columns of genes from supplementary tables. Genes are given as human symbols even where the study used another organism, and not in the table's order.

Genes (8): ELANE GAPDH MMP12 MMP13 MMP2 MMP3 MMP7 MMP9
Column: ADVS-12-2309709-s001.docx-1-Gene

Paper: PMC11792001
